Paper: PMC11196612 (part 2 of 2)
Source: Rummagene, which extracts columns of genes from supplementary tables. Genes are given as human symbols even where the study used another organism, and not in the table's order.

Column: Table2.XLSX-Table_S5-PWAS_sex-Unnamed_12
Genes (84): HLA-DPB1, ZNF322, OR13A1, LST1, HLA-DRA, PPT2, PLP2, GTF2H4, SAPCD1, WDR46, IRAK1, ATL2, H1-1, KDM6B, PSMB9, FAM221B, C1QTNF6, THAP6, CTLA4, SH2B3, TSBP1, AP4B1, DCLRE1B, CD2, TMEM116, BTNL2, HLA-G, TRMO, EHMT2, CFAP36, CD86, TCF19, AGER, LRRC47, HLA-DPA1, SMC4, NAA25, HLA-DQA2, TNXB, CCHCR1, PHETA1, C6orf47, VARS1, GPANK1, HDGF, PSPH, PSMB7, CX3CR1, ZKSCAN4, CLEC2D, HSPA1L, PSORS1C2, C6orf15, ITGB3, OR12D3, TLR3, HLA-DRB1, IRF7, PPP1R18, SLC15A2, NOTCH4, PNPT1, RPP21, IRF3, SFTA2, PCSK7, SESN3, NSL1, H2BC13, GPR174, LTA, ARID3C, MICB, HLA-DRB5, THOC5, BTN2A1, CCDC88B, C4A, SH2D2A, DXO, MPIG6B, HLA-B, MUC21, PSORS1C1

Column: Table2.XLSX-Table_S6-GA-Table_S6_OT_genes_with_genetic_association_values
Genes (714): GCA, BLTP1, BRAF, NEDD9, H3C6, MANEAL, KLLN, SOX7, TICAM1, FUT2, FOXI1, TPO, ESYT1, EIF5A, HESX1, CLDN23, GPR18, BTN2A2, HLA-B, FCHO2, RPS6KA4, CCDC88B, AHCYL1, PHF1, ANKS1A, POP7, H4C3, MAP3K10, ADAP2, LGALS8, RALGAPA1, RIPOR1, CDSN, CR1, RSPH9, CD93, UBASH3A, MAF, SLAMF6, PCSK7, WDR46, IRS4, H4C5, SLC25A38, PRCC, CDK2, RTKN2, PA2G4, KLRF1, HLA-DPA1, CARMIL1, IL26, CD226, PPP1R14B, RGL2, GLS, MRPL20, PLXNC1, HECTD4, AKR7A2, TSHR, NKX2-3, TRHR, PTPN2, RASIP1, CLDN9, TNP1, IQCN, MARCHF7, BTBD6, PKN3, CAPZB, DSPP, H2BC14, MMEL1, NPEPPS, MXRA8, MYO7A, KCP, BCL2L12, PSMD14, ICAM3, TACR3, H3C8, H2BC1, TBX21, TTLL10, IFITM2, TMPRSS3, SLC1A2, ZNF366, SNRPC, SF3A3, C2orf92, INPP5B, NRIP1, ERCC1, VPS52, FHL3, LRRC56, RSBN1L, GLIS3, SPATA13, GSTM1, ZNF705D, ARID5B, CYLD, HBS1L, C6orf136, BTN2A1, AFF1, DUOXA2, NHLH1, IL2RA, COLEC10, CEP43, SPRYD7, CCHCR1, OLFML3, AP5Z1, NEURL4, LRIG2, H2BC5, KCTD11, RAB20, ADM2, PPARG, SYNGR1, DOCK9, IFNB1, H3C7, H2BC7, FANCB, MTAP, ERP29, DZIP3, CAPSL, SLC16A2, TFR2, CRIP1, IZUMO1, LIF, MAGI3, NFKB1, PHRF1, C1orf122, GIGYF1, ELMO1, IL7R, IFNA8, MTMR2, FLT3, MAPKAPK5, H4C7, FDX2, SCAF1, RPSA, CD274, H4C4, IFITM1, SLC37A1, IGSF1, TMEM258, MYB, CD86, FEM1A, CD69, TEF, COMMD1, CX3CR1, EPM2AIP1, PTPN22, MB21D2, OTOF, GNB1, IL21, SFTPC, CSF1, GINS2, CEP57, DVL1, TUBB1, PMP22, HFE, FEN1, TRMO, GNA12, C8orf74, BRD7, SLC45A1, TNFRSF14, POU3F1, H1-4, ZFP36L2, TTC34, FARP2, TSHB, SPATA32, DHX58, SDF4, TMEM121, DEFB130A, CNR2, USP17L7, COL11A2, HDLBP, GSE1, WWOX, ATAD1, OR2B2, S1PR5, TAGLN, MTA1, DUOX2, DMXL2, H2BC13, PAX8, IRF5, AHI1, PLIN3, CSRNP1, EFCAB13, NTRK1, DIAPH1, CYSLTR2, HORMAD2, SPEF2, ITPR3, GIN1, IKZF4, SAMD5, CRIP2, H1-3, SSTR4, IGHMBP2, EPHA10, TM9SF2, ICAM4, TMEM171, ZKSCAN3, RP1L1, THRA, MLH1, TBL1X, H2BC9, STAT1, NOD2, H2AC8, C1QTNF12, RTP2, STAT4, LPP, TNFRSF11B, MTMR3, MEI1, THAP4, ILDR1, APOA1, SLC26A4, NTN5, BTN3A2, ZBTB9, BLMH, H4C6, HMGCL, SUOX, RET, RAD51B, POGLUT1, RAVER2, ACO2, H4C8, SBF1, URAD, CDC37, TRMT112, FOXK1, H2AC1, CPT1C, KDM5C, TIMP4, RUNX3, POLR3H, TMEM71, IFNE, MTMR9, INAVA, PRMT1, TEFM, SH2D2A, BLTP3A, ZNF831, KCNH4, MAMSTR, TRANK1, HUWE1, SCNN1A, RSPH1, TMEM131, BAK1, PNPT1, FAM149A, TNFSF11, HLA-DQA1, SH2B3, AK4, PHETA1, ARMS2, SLC35G5, EMC8, RHOH, NR3C2, NEIL2, SYT2, CPTP, PTPN11, IRF3, INTS11, PRSS55, FKBP5, PANX1, LHX4, POLR1H, CP, C1QTNF6, AKAP11, SCNN1D, IGFBP5, RAVER1, DEFB136, H4C11, MYRF, MICOS10-NBL1, PRELID3B, PUSL1, H1-5, AGO2, CAMK4, NKX2-5, SLC33A1, DOK6, MAN2A1, UQCC6, GSTM5, MRPS27, ARMC2, HSP90B1, NBL1, SIK3, H2AC6, VDAC1, NAA25, GTF3C1, PAFAH1B2, PLEKHA1, DGKH, FMNL1, BTN3A3, FAP, TOB2, MICA, ANO7, PFKFB3, SLC10A6, RBPJ, VANGL2, SNED1, PLGRKT, IFNA1, DES, CDX2, DEF6, ACAD10, ZBED3, H2BC6, PDE10A, FAM167A, HSD17B8, PRXL2B, SESN3, NPRL2, YRDC, KYAT1, BLK, NKX3-1, H2BC10, H3C3, ZER1, USP25, LY75-CD302, ZBTB22, PRX, IFNA2, SASH1, UBE2J2, PFDN6, RB1, MYC, D2HGDH, FAM76B, BHLHE40, ABCA3, RAB5C, FAM86B1, CLDN7, VAV3, TBC1D13, C1QTNF9, CEP128, EPS8L3, SLA, NRG1, TSPAN33, TMEM116, SLC5A5, TMEM39A, KATNIP, CSDC2, ABCC8, SYNGAP1, SLC17A4, PHTF1, HSD17B11, RING1, HLA-DPB1, H2AC15, PROP1, FADS1, NCBP1, IP6K3, TCF7, ALDH8A1, H2BC8, SYN2, PACS2, CIP2A, THADA, CD84, ACTR1B, NUS1, SIGIRR, SLC39A8, AGRP, IYD, RPS26, NAB1, LY75, SNX20, JAK1, DCLRE1B, PTPN12, ZKSCAN8, FDFT1, IGFBP2, MUC22, BACH2, ALDH2, CDHR5, PPP4R3B, MGME1, CHD7, CTSB, KCNRG, PGBD1, IFNG, CD44, NKX2-1, B3GNT2, INSRR, ZDHHC12, ICAM1, POU5F1B, CLNK, PRDX5, RASSF7, CHRNA9, GNRH1, ZAP70, RERE, PTEN, NEK6, ERO1B, PIK3R5, CTLA4, MSRA, CFAP36, KEAP1, GNRHR, UBAC2, PGGHG, TEX22, MTF1, AURKAIP1, DEFB135, ACAP1, UQCC2, CARD11, CTSZ, PRAG1, PINX1, FANCC, B4GALNT4, TMEM60, H2AC7, TAS1R3, VEGFA, FOXA2, SPARCL1, GPR183, C6orf118, PDE8B, ERBB3, RAB5B, TAGAP, PDE4A, PSMB8, ATP5F1E, ZNF365, GSTM3, ID2, ATP6V0D1, LRRFIP2, AKR7A3, IL2RB, BRAP, THBD, FYN, PTCD2, CAMSAP2, UTP11, TM4SF1, CHADL, TNPO1, CRLF3, INSR, CBLB, SLC66A1, CCNL2, ATXN2, SCGN, TLR3, DDR1, PRKCQ, OVOL2, PDE7B, H2BC4, LEMD2, H3C4, RBM17, TIMMDC1, IRF7, BCL6, ICOS, ESRRA, HLA-DQB1, IFITM3, H3C10, DEFB134, ANO9, H4C12, IFIH1, LMNTD2, POU1F1, SPMIP1, TG, ANKRD36B, SLC25A37, H2BC15, PTPN13, CUTA, HSD11B2, JUND, HEMGN, SLC35F1, PHTF2, CCR8, KCNH7, H2AC16, DYNC2H1, UBR1, LRRC8A, ATP9B, FOXE1, IRF4, DEFB130B, CEP57L1, CD80, PHF5A, LYPLA2, PHF20L1, H3C11, ZKSCAN4, RASGRP1, C4orf36, MICOS10, CLEC2D, MCCD1, LHX3, NFATC1, HIPK1, DLEU7, SPOUT1, TEDC1, KIDINS220, IL15RA, POGZ, BLVRB, H2AC13, RNH1, BANF2, PMEL, BOK, HTRA1, SEPTIN2, EDARADD, RSBN1, AKT2, KCNJ10, CD247, TERT, CLEC2B, ILRUN, SKP1, C12orf42, SESN1, NR1D1, NDRG1, TRIB2, LRRC36, CD302, PDGFB, DRD4, H2AC4, H2BC3, CTCF, CCN4, C6orf15, ENDOG, RANGAP1, H1-6, IL12RB2, GJB2, KAT2A, H2AC14, SECISBP2, RPL3, FUCA1, RNASET2, ELOA, PSMB7, H1-2, PLEKHG4, FGD2, ADNP, MYH15, GSTM2, SST, STK25, ARHGAP31, ITGB3, TM4SF18, GPR25, CREG1, ADM5, USP17L2, CEP76, SIDT2, TPPP3, TNPO3, MLN, TYK2, ADCY7, MACIR, ZSCAN16, DNAAF11, SYF2, KAT6B, ACAP3, MBIP, XKR6, BTN3A1, H3C2, RXRB, NKAPL, ZC3H7B, ADAD1, TNFRSF18, RAB2A, TMEM17, RPS18, BAZ2B, DAXX, PRSS51, TRIM13, PRR3, GATA4, EPO, PIK3R6, PSORS1C1, SMIM20, CDCA8, CTDNEP1, SNX5, TULP1, HSPB9, PKP3, IFNA13, GNL1, TANK, IL22, FNDC3A, IRF8, XPA, FADS2

Column: Table2.XLSX-Table_S7-TWAS-Unnamed_2
Genes (70): COQ10A, OSER1, PAM, TICAM1, ABI2, ASCL1, ATP2A2, SUOX, HVCN1, RASGRP1, NAB1, ALDH2, BCL2L15, ERP29, SH2B3, MYL2, PPP1CC, TBR1, HIPK1, ATXN2, POLR3H, WDR12, H2AC16, RTKN2, PHTF1, IL2RA, CEP43, RNASET2, UBD, TULP1, ACAP1, IRF3, H4C8, FADS1, PTPN22, CDSN, KCNH7, NR3C2, RPS26, BRAP, SYT6, NFE2L3, MAPKAPK5, MAS1L, C6orf15, AP4B1, INPP5B, CPT1C, TRIM15, TBC1D2, CLEC9A, TMEM116, CD28, PHETA1, DCLRE1B, CORO2A, BCAS2, PDE7B, SDS, PTPN11, NAA25, TRAFD1, TMEM71, TMEM258, RBM17, NEFH, CUX2, ACAD10, HECTD4, TPO

Column: Table2.XLSX-Table_S8-Venn-Unnamed_2
Genes (127): NOTCH4, HLA-DRB1, OR10C1, GPR174, GABBR1, CFAP36, LTA, PPP1R10, HLA-C, HLA-DQB1, MUC22, CDSN, VARS1, TSBP1, NKAPL, HLA-B, NAA25, SESN3, HLA-DQA1, MOG, KDM6B, CCHCR1, ZSCAN12, C1QTNF6, CDHR5, CFB, PLP2, IFIH1, CX3CR1, TG, PNPT1, C6orf15, OR2B3, PPT2, LST1, POU5F1, TLR3, CTLA4, EHMT2, TCF19, CD86, SFTA2, CD2, NSL1, PGBD1, PHETA1, OR12D2, HLA-DQA2, THOC5, HLA-G, ZKSCAN4, OR11A1, OR2H2, PSPH, DDR1, DCLRE1B, ATF6B, TAP2, DHX16, BAG6, TYK2, ATAT1, PCSK7, TSHR, ABCF1, TNXB, OR12D1, HSPA1L, IRF7, PSMB7, EGFL8, H1-1, MPIG6B, ATXN2, OR5V1, SMC4, VWA7, WDR46, MUCL3, ADCY7, C6orf47, C4A, SKIC2, DXO, GTF2H4, HLA-DPA1, RPP21, AP4B1, TRMO, PSORS1C1, CEP128, HLA-DRB5, SH2B3, ITGB3, SH2D2A, MSH5, VARS2, OR2W1, AGER, SAPCD1, TRIM26, TRIM31, C2, MICB, OR2B2, HLA-A, HLA-DPB1, FLOT1, ZNF322, PSORS1C2, BTN2A1, TMEM116, HLA-DRA, PPP1R18, BTNL2, GPANK1, HLA-E, OR12D3, CLIC1, PRRC2A, H2BC13, CCDC88B, FAM221B, CLEC2D, IRF3, PSMB9, MUC21

Column: Table2.XLSX-Table_S8-Venn-Unnamed_10
Genes (178): CCDC88B, ZNF322, SFTA2, NAA25, IRF7, XPA, TAP1, BRAP, MICB, TCF19, BTN2A1, TRIM40, CD86, TRIM31, TSBP1, HLA-C, FOXE1, PHTF1, DCLRE1B, MSH5, HLA-A, CX3CR1, H2BC13, C6orf15, HLA-DRB1, VPS52, MPIG6B, FAM221B, HLA-DPB1, WDR46, CDHR5, LY6G5B, OR2W1, DDX39B, HSD17B8, DHX16, NELFE, PSORS1C2, PAX8, HSPA1L, CD69, C6orf47, CCHCR1, ICOS, SH2D2A, OR12D3, HLA-DRB5, ZSCAN12, PPT2, C2, NCR3, THOC5, TBX21, IL2RA, PSORS1C1, PRRC2A, UBD, DDAH2, ABCF1, CEP43, PNPT1, NSL1, SYNGAP1, TMEM116, CLIC1, BRD2, PLP2, RPP21, MRPS18B, HLA-G, PCSK7, FLOT1, GTF2H4, PRCC, CD2, CFB, TLR3, LSM2, POU5F1, C4A, DDR1, LY6G5C, SKIC2, ATAT1, PDE8B, CFAP36, HLA-B, SLC44A4, C1QTNF6, PSMB7, ITPR3, TRANK1, PPP1R18, RING1, CLEC2D, MUC21, TYK2, VARS1, IFIH1, BAG6, STAT4, RSBN1, CPT1C, KDM6B, EHMT2, VAV3, ATXN2, MUC22, H1-5, HLA-DPA1, HLA-DQA2, HLA-DOB, KIFC1, SLC1A2, RNASET2, LPP, TMOD1, MAGI3, OLFML3, PGBD1, EGFL8, CTLA4, PSPH, DXO, GPANK1, HIPK1, TNF, TNXB, OR2B2, NOTCH4, NKAPL, OR2H2, BCL2L15, ATP6V1G2, AP4B1, TRIM10, SESN3, ZNF184, HLA-DRA, CSNK2B, ARID5B, AIF1, TRIM26, RNF5, LST1, AGER, H1-1, ITGB3, RIC8A, PRMT1, BTNL2, VWA7, LTA, VARS2, IRF3, PSMB8, GABBR1, SAPCD1, TAP2, ADCY7, MCCD1, MAPKAPK5, CSMD1, PHETA1, WHR1, TRMO, MDC1, PBX2, RASGRP1, SMC4, TG, ZKSCAN4, ABHD16A, TRIM39, FLT3, GPR174, PSMB9, SH2B3

Column: Table2.XLSX-Table_S10-OMIM-Unnamed_5
Genes (19): THRA, TSHB, SLC26A4, TPO, TG, DUOXA2, PAX8, IRS4, NKX2-1, TRHR, PDE4D, NNT, TBL1X, KAT6B, DUOX2, SLC5A5, TSHR, IYD, NKX2-5
